Paper: PMC5349905
Gene lists read by software from the paper's tables and supplementary files (Rummagene). Names were converted to human gene symbols, whatever the organism studied; row order is not kept.

Column: oncotarget-07-86174-s002.xlsx-Up-regulation-The_list_of_RNAs_whose_expressions_were_up-regulated_in_muscle-invasive_bladder_cancer
Caption: be the most significant cancer-related pathway (P < 0.01) (Figure 1B). As shown in **Supplementary Table S2**
Genes (458): ABCA4, ADAM8, AGRN, AIM2, ALB, ALPG, ALPP, APLN, APOA2, APOBEC3B, APOC1, ARHGAP39, ARHGAP8, ARHGEF39, ARID3A, ASF1B, ASPM, AURKA, AURKB, B4GALNT4, BARX1, BIRC5, BUB1, BUB1B, C12orf75, C1QTNF6, C21orf58, C6orf15, CA2, CA9, CACNG4, CALB1, CALML5, CASP14, CBS, CBX2, CCL18, CCL20, CCNA2, CCNB1, CCNB2, CCNE1, CCNE2, CDC20, CDC25A, CDC45, CDC6, CDCA2, CDCA3, CDCA4, CDCA5, CDCA7, CDCA8, CDH3, CDK1, CDKN2A, CDSN, CDT1, CELSR3, CEMIP, CENPA, CENPE, CENPF, CENPU, CEP55, CFAP251, CGB1, CGB5, CGREF1, CHAF1B, CHI3L1, CHIT1, CHTF18, CIP2A, CIT, CKAP2L, CKS2, CLDN3, CLDN6, CLDN9, COL10A1, COL11A1, COL2A1, COL7A1, COMP, COXFA4L3, CPLX2, CRH, CSAG1, CST1, CST4, CST6, CTAG1B, CTSE, CTSV, CXCL10, CXCL11, CXCL5, CXCL9, CXorf49B, CYP11A1, CYP1A1, CYP1A2, CYP4F8, DAZ1, DBNDD1, DEPDC1, DEPDC1B, DLGAP5, DLK1, DNMT3B, DTL, E2F1, E2F7, ECT2, EEF1A2, EIF4EBP1, EPCAM, EPHB2, EPSTI1, ESM1, ETV4, EVA1A, EXO1, EZH2, FABP1, FABP7, FAM111B, FANCA, FANCD2, FANCI, FAP, FBN2, FBXL6, FCGR3A, FCRLB, FDCSP, FGF11, FGF19, FIRRM, FNDC1, FOLR1, FOXI1, FOXM1, FXYD4, GABBR2, GAGE12J, GAGE2D, GAGE4, GAL, GALNT14, GALNT6, GBP5, GC, GGH, GHRH, GINS1, GINS2, GNAT3, GNG4, GPAT2, GPC2, GPRIN1, GRB7, GRIN2D, GSTM1, GSTM2, GTSE1, GTSF1, GUCA2A, H1-2, H2AC18, H2AX, H2BC12, H2BC21, H2BC5, H4C14, HAVCR1, HEPHL1, HES2, HES6, HIC2, HILPDA, HJURP, HMGA2, HMGB3, HMMR, HSD17B1, HSD3B1, IBSP, IDO1, IER5L, IFI27, IFI6, IFIT3, IGF2, IGF2BP1, IGF2BP2, IGF2BP3, IGFL1, IGFL2, IGSF9, INA, INHBA, IQGAP3, IRF5, ISG15, ITLN1, KCNG1, KCNH6, KIF11, KIF14, KIF15, KIF18A, KIF18B, KIF1A, KIF20A, KIF23, KIF26B, KIF2C, KIF4A, KIFC1, KIFC2, KISS1, KLC3, KLHDC7B, KLK2, KLK3, KLK5, KNTC1, KRT14, KRT20, KRT23, KRT31, KRT6B, KRT79, KRT81, KRT86, LAMC2, LBP, LIPG, LMNB1, LRP8, LRRC15, LTF, LY6E, LY6K, MAD2L1, MAGEA11, MAGEA2, MAGEA3, MAGEA4, MAGEA6, MAGEA9B, MAGEB2, MAGEC1, MAGEC2, MCM10, MCM2, MDK, MELK, MELTF, MEST, MEX3A, MFAP2, MKI67, MME, MMP1, MMP11, MMP13, MMP9, MS4A15, MSLN, MTHFD1L, MUC1, MUC16, MUC17, MUC2, MYBL2, MYBPH, MYEOV, MYH7B, MYT1, NAA11, NCAPG, NCAPH, NDC80, NEFL, NEK2, NFE2L3, NLRP2, NLRP7, NOTUM, NRCAM, NTS, NUF2, NUP210, NUSAP1, NXPH4, OLR1, ONECUT2, ORC1, ORC6, PABPC1L, PAFAH1B3, PALM3, PAQR4, PBK, PCLAF, PCSK9, PDZK1IP1, PFKFB4, PHGR1, PIMREG, PKMYT1, PLA2G2F, PLAU, PLEKHG4, PLEKHG4B, PLK1, PLK4, PLPP4, PM20D1, PNMA5, PNMT, PODXL2, POLQ, POSTN, POU5F1, PPP1R14C, PPP1R14D, PRAME, PRAP1, PRC1, PROSER2, PRSS1, PRSS8, PSG4, PSG5, PSORS1C2, PTHLH, PTPRR, PYCR1, RAB3IP, RAC3, RAD51, RAD51AP1, RAD54L, RARRES1, RBBP8NL, RCC1, RECQL4, RHBG, RHOXF2B, RHPN1, ROS1, RRM2, RSAD2, RUMY2, RUMY4, S100A3, S100A7, S100A7A, S1PR5, SAA1, SAA2, SAC3D1, SAPCD2, SBK1, SCD, SCNN1G, SERPINA1, SERPINB7, SFTPB, SGO1, SHISA2, SIGLEC5, SIM2, SKA1, SKA3, SLC12A8, SLC15A1, SLC19A1, SLC1A6, SLC26A6, SLC29A2, SLC2A6, SLC30A2, SLC34A2, SLC39A4, SLC5A6, SLFN13, SOST, SOX4, SPAG5, SPANXB1, SPINK1, SPP1, SPRR2G, SSX1, STIL, STMN1, SULT1E1, SUSD2, SYT7, TAC3, TACC3, TBX1, TCN1, TEDC2, TENM2, TICRR, TINAGL1, TINCR, TK1, TM4SF19, TMEM132A, TMEM139, TMEM52B, TMEM74B, TNNI2, TNNT1, TONSL, TOP2A, TOX3, TPX2, TRIB3, TRIP13, TROAP, TRPM2, TTK, TTR, TTYH3, TUBA3C, TUBB3, TYMP, TYMS, UBD, UBE2C, UBE2T, UGT1A10, UGT2A3, UHRF1, UNC13D, UPK2, USP18, VCX3A, VGLL1, VIL1, VSTM2L, WDR72, WNT7A, XAGE1B, YDJC, ZNF114, ZNF488, ZNF737, ZWINT

Column: oncotarget-07-86174-s002.xlsx-Down-regulation-The_list_of_RNAs_whose_expressions_were_down-regulated_in_muscle-invasive_bladder_cancer
Caption: be the most significant cancer-related pathway (P < 0.01) (Figure 1B). As shown in **Supplementary Table S2**
Genes (898): A2M, A2ML1, AARD, ABCA8, ABCA9, ABCB5, ABCC9, ABI3BP, ABL1, ABLIM1, ACACB, ACKR1, ACOX2, ACTA2, ACTC1, ACTG2, ACTN1, ACTN2, ADAM33, ADAMTS1, ADAMTS4, ADAMTS5, ADAMTS8, ADAMTS9, ADAMTSL3, ADARB1, ADCY5, ADCY9, ADCYAP1, ADGRA2, ADGRB3, ADGRD1, ADGRG4, ADH1B, ADH1C, ADRA2A, ADRB3, AFF3, AGTR1, AHNAK, AKAP12, AKAP6, AKT3, ALDH1B1, ALDH2, ALOX12, ALOX15B, AMOTL1, ANGPTL1, ANGPTL2, ANGPTL7, ANK2, ANKS1B, ANO5, ANTXR2, ANXA1, ANXA6, AOC3, AOX1, APBB1, APOBEC3A, APOLD1, AQP1, ARHGAP10, ARHGAP20, ARHGAP24, ARHGAP6, ARHGEF25, ARHGEF26, ARHGEF37, ARHGEF9, ARID5A, ARID5B, ARMCX1, ASB2, ASB5, ASPA, ATF3, ATP1A2, ATP1B2, ATP2B4, ATP8B2, B3GALT2, BAG2, BCHE, BCL2, BCL2L2, BDKRB1, BDKRB2, BHMT2, BIN1, BMERB1, BMP5, BNC2, BOC, BPIFB1, BTG2, C16orf89, C1QTNF7, C1QTNF9, C2CD4B, C3, C3orf70, C4A, C7, CACNA1C, CACNA1H, CACNA2D1, CACNB2, CACNB4, CADM3, CALD1, CAMK2A, CAP2, CASQ2, CAV1, CAVIN1, CAVIN2, CBX6, CBX7, CC2D2A, CCDC136, CCDC69, CCDC80, CCL14, CCL19, CCL2, CCN1, CCN2, CCN5, CCND2, CD200, CD300LG, CD302, CD34, CD55, CDC42BPA, CDC42EP3, CDKN1A, CDON, CELF2, CFD, CFL2, CGNL1, CH25H, CHRDL1, CHRM2, CHRM3, CILP, CIMAP1C, CIMAP2, CKB, CKMT2, CLCA4, CLDN5, CLEC10A, CLEC3A, CLEC3B, CLIC4, CLIP3, CLIP4, CLU, CMA1, CMTM5, CNFN, CNGA3, CNKSR3, CNN1, CNRIP1, CNTN1, COL14A1, COL19A1, COL21A1, COL4A4, COL4A6, COLEC12, COX7A1, CPA3, CPEB1, CPEB2, CPEB4, CPED1, CPNE6, CPQ, CPXM2, CRCT1, CREM, CRISP3, CRISPLD2, CRNN, CRTAC1, CRY2, CRYAB, CRYM, CSDC2, CSF3, CSGALNACT1, CSPG4, CSRNP1, CSRP1, CSTA, CTSG, CXCL12, CXCL13, CXCL2, CXCR2, CYBRD1, CYGB, CYP1B1, CYP21A2, CYP2A6, CYSRT1, DAAM2, DACT3, DAPL1, DCHS1, DCHS2, DCLK1, DCN, DCUN1D3, DDR2, DENND2A, DES, DGKB, DGKG, DISP1, DIXDC1, DKK1, DLC1, DLG2, DMD, DMGDH, DMPK, DNAJB4, DNAJB5, DOCK11, DOK6, DPT, DPYSL2, DPYSL3, DSTN, DTNA, DUSP1, DUSP2, DUSP4, DUSP5, DUSP8, DYNC1I1, DYSF, EBF1, ECM1, ECRG4, EDNRA, EDNRB, EGR1, EGR2, EGR3, ELANE, ELN, EMCN, EMILIN1, EML1, EMP1, ENDOU, ENTREP1, EPHA3, EPHA7, EPHB1, EPHX2, EPM2A, ESR1, EVA1C, F10, F13A1, F8, FAIM2, FAM107A, FAM135B, FAM13B, FAM149A, FAM180B, FAM43A, FAT4, FAXDC2, FBLN2, FBLN5, FBN1, FBXL22, FBXL7, FBXO30, FCER1A, FERMT2, FGF10, FGF2, FGF7, FGFBP1, FGFR1, FGL2, FHL1, FILIP1, FILIP1L, FLNA, FLNC, FNBP1, FOS, FOSB, FOSL1, FOXF1, FOXN3, FOXP2, FRY, FXYD1, FXYD6, FYCO1, FZD7, GADD45B, GALNT15, GALNT17, GARNL3, GAS7, GATA5, GATA6, GBP6, GCNT3, GCOM1, GDF10, GEM, GFRA1, GHR, GLP2R, GNAL, GNAO1, GNAZ, GNG11, GNG7, GPC6, GPIHBP1, GPM6B, GPR183, GPRASP1, GREM2, GSN, GSTM5, GUCA1C, GULP1, GYPC, GYS2, HAAO, HAND1, HAND2, HAS1, HBB, HBEGF, HDAC4, HDC, HEPH, HHIP, HIF3A, HIPK3, HLF, HPR, HPSE2, HS3ST1, HSD17B6, HSPA12A, HSPA2, HSPB2, HSPB6, HSPB7, HSPB8, HSPG2, IER3, IGF1, IGFBP5, IGSF10, IGSF9B, IL13, IL33, IL6, IL6ST, ILK, INMT, INSYN1, IRAG1, ITGA1, ITGA5, ITGA7, ITGA8, ITGA9, ITGB1BP2, ITGB3, ITIH5, ITM2A, ITPKB, ITPR1, IVL, JAM2, JAM3, JAZF1, JCAD, JCHAIN, JPH2, JUN, JUNB, KANK1, KANK2, KATNAL1, KCNA5, KCNB1, KCND3, KCNE4, KCNH2, KCNJ8, KCNK3, KCNMA1, KCNMB1, KIAA0408, KIAA0513, KLF17, KLF2, KLF4, KLF6, KLF9, KLHL13, KLHL41, KLHL42, KLHL5, KLK11, KLK12, KLK13, KRT13, KRT4, KRT78, KY, LAMA2, LAMA4, LAMC3, LATS2, LDB2, LDB3, LDLR, LEPR, LGALS7, LGI4, LHFPL6, LIF, LIFR, LIMS2, LMCD1, LMO3, LMOD1, LMOD3, LONRF2, LPAR1, LPP, LRCH2, LRFN5, LRRC2, LRRC3B, LRRK2, LRRN4CL, LSM11, LTBP4, LYNX1, LYVE1, MAB21L4, MAFF, MAL, MAMDC2, MAOB, MAP1A, MAP1B, MAP3K20, MAPK4, MAPRE2, MAPT, MASP1, MAT2A, MATN2, MCAM, MEDAG, MEF2C, MEIS1, MEIS2, MEOX1, METTL24, MFAP4, MFAP5, MGLL, MGP, MICU3, MID2, MITF, MKX, MLXIP, MMP23B, MMP27, MMRN1, MORN5, MPDZ, MPZ, MRAS, MRGPRF, MSRB3, MT1A, MTURN, MUC21, MUCL3, MUSTN1, MXRA7, MYADM, MYC, MYH11, MYH2, MYH3, MYL9, MYLK, MYOC, MYOCD, MYOM1, MYOM2, MYOT, NAMPT, NBEA, NCALD, NCAM1, NCS1, NDNF, NECAB1, NEGR1, NEURL1, NEURL1B, NEXN, NFASC, NFATC1, NFATC4, NFIA, NFIB, NFIC, NFIL3, NFIX, NFKBIZ, NIBAN1, NKX6-2, NOVA1, NPR1, NPR2, NR2F1, NR3C2, NR4A1, NR4A2, NR4A3, NRP2, NRXN1, NT5DC3, NTN1, NTRK3, NXPH3, ODC1, OGN, OLFM1, OLFM4, OLFML1, OLFML3, OMD, OR2T27, OSBPL10, OSTN, OTC, P2RX1, P2RY14, PALLD, PALM2AKAP2, PAMR1, PARD3B, PARM1, PARVA, PBX1, PCDH18, PCDH7, PCOLCE2, PCP4, PDE1A, PDE1C, PDE2A, PDE3B, PDE4B, PDE4D, PDE5A, PDE7B, PDGFD, PDGFRA, PDK4, PDLIM3, PDLIM7, PDZD4, PDZRN3, PDZRN4, PEG3, PELI2, PER1, PER2, PER3, PGM5, PGR, PHLDA1, PHYHIP, PI15, PI16, PID1, PITX1, PITX2, PJA2, PKD1, PKDCC, PKIG, PLA2G5, PLAC9, PLCB4, PLCD4, PLCL1, PLIN4, PLN, PLP1, PLPP3, PLPPR4, PLSCR4, PMP2, PMP22, PNMA1, PNRC1, PODN, POPDC1, POPDC2, PPM1L, PPP1R12A, PPP1R12B, PPP1R14A, PPP1R1A, PPP1R3B, PRDM1, PRDM6, PRELP, PRICKLE2, PRIMA1, PRKAA2, PRKAG2, PRKAR2B, PRKCB, PRKG1, PRSS27, PRUNE2, PSD, PTCH1, PTGDS, PTGER3, PTGFR, PTGIS, PTGS1, PTGS2, PTPRD, PTPRN2, PTX3, PYGB, PYGM, RAB23, RAB9B, RAI2, RAMP1, RANBP3L, RASD1, RASGRP2, RASL11A, RASL12, RASSF3, RASSF8, RBFOX3, RBM24, RBPMS, RBPMS2, RCAN1, RCAN2, RCSD1, RDH12, RECK, REEP1, RERG, RERGL, REV3L, RFX2, RGS2, RGS22, RGS5, RHCG, RHOB, RHOJ, RNASE4, RND1, RND3, RNF122, RNF150, RNF180, ROCK2, ROR1, ROR2, RPS6KA2, RPS6KA5, RSPO3, RTL5, RUSC2, RXRG, RYR2, RYR3, S1PR1, SACS, SAMD4A, SBSN, SBSPON, SCARA5, SCEL, SCN11A, SCN4B, SCN7A, SCRG1, SCUBE1, SCUBE3, SDC2, SELE, SELENOM, SELP, SEMA3A, SEMA3E, SEMA3G, SERPINB11, SERPINB12, SERPINB2, SERTM1, SETBP1, SFRP1, SFRP2, SGCA, SGCB, SGCD, SGCE, SGCG, SGK1, SH3BGR, SH3BGRL, SH3D19, SHH, SHISAL1, SLC24A3, SLC25A23, SLC25A25, SLC25A4, SLC2A3, SLC2A4, SLC8A1, SLC9A9, SLIT2, SLIT3, SLMAP, SLURP1, SMOC2, SMPX, SMTN, SNED1, SOBP, SOCS3, SOD3, SORBS1, SORBS2, SORCS1, SOWAHC, SOX10, SOX17, SPARCL1, SPEG, SPINK5, SPINK7, SPON1, SPRR1A, SPRR3, SPRY1, SRF, SRL, SRPX, SSC5D, SSPN, ST8SIA1, STARD13, STC1, STON1, STON1-GTF2A1L, STUM, SULT2B1, SVEP1, SVIL, SYNE1, SYNM, SYNPO, SYNPO2, SYT11, TACC1, TACC2, TACR1, TACR2, TACR3, TAGLN, TAMALIN, TBX20, TBX4, TBX5, TCEAL1, TCEAL2, TCEAL7, TCF21, TCHH, TCIM, TEAD1, TENT5A, TENT5B, TENT5C, TGFB1I1, TGFBR3, TGM1, TGM5, THBS1, THRA, THSD4, TIPARP, TIPE3, TLN1, TMEM100, TMEM108, TMEM119, TMEM132C, TMEM35A, TMOD1, TMOD4, TMPRSS11A, TMPRSS11B, TMPRSS11D, TMTC1, TNFAIP3, TNFAIP6, TNNT2, TNS1, TNS2, TNXB, TP53INP2, TPM1, TPM2, TPPP, TPRG1, TPSAB1, TPSB2, TRIB1, TRIM63, TRPA1, TRPS1, TSC22D1, TSHZ3, TSPAN11, TSPAN18, TSPAN2, TSPAN7, TSPYL2, TTLL7, TUB, UGCG, UGT1A7, USP12, USP2, UTRN, VCL, VEGFD, VIPR2, VIT, VLDLR, VSIG1, VSIG10L, VSTM2A, VSTM4, WEE1, WFDC1, WWTR1, XKR4, XPNPEP2, ZBTB16, ZCCHC24, ZEB1, ZEB2, ZFHX4, ZFP36, ZFPM2, ZHX3, ZNF106
